Paper: PMC11681642 (part 1 of 3)
Source: Rummagene, which extracts columns of genes from supplementary tables. Genes are given as human symbols even where the study used another organism, and not in the table's order.

Column: 12943_2024_2199_MOESM3_ESM.xlsx-Acetylation-Gene_Name
Genes (1200): LGALS1, STXBP5, FLNA, PPP2R1A, LMNA, RNF123, EIF3M, CTH, HSPD1, PHF20L1, ME1, RPS15, MSH2, ALDH7A1, TAMM41, SPTBN1, GYS2, YWHAQ, PDE12, NDUFV2, ECI1, CAPZB, AP1M1, NDUFA10, RO60, NSUN3, NME2, FDX1, YARS1, LMNB2, FNTB, VAPA, PAICS, ME2, YARS2, SRPRA, ALDH1L1, PSMD4, RPL3, SELENBP1, MEMO1, SLC27A5, IDH1, ATAD3B, FN3KRP, DLD, HAAO, TF, AGL, HSPA4, SFXN3, PSMB3, ATP1A1, RMDN1, DAO, ADH4, CCT3, HNRNPA2B1, RPL22, RPS11, CCT4, C3, CALM3, HSD17B11, PRKACA, VARS1, GTF2I, DBNL, ILK, HSD17B4, PEBP1, CRYL1, ERO1A, LIPA, IMPDH2, PSMB5, HADH, ADH5, HSPA5, CRIP2, CRIP1, TPR, SAFB, EIF3A, RELA, DHCR24, EPRS1, DARS2, CTSD, HDHD5, EEF1G, PC, XPO1, RPL9, ERP29, RPL15, RPN1, SERPINB1, EP300, TAT, RTCB, MRPL11, AOX1, AK3, RPL31, SFPQ, PRDX1, SEPTIN8, ASS1, QDPR, HSPA9, NDUFV1, MRE11, POLG2, GRHPR, H2AJ, C4B, SMAD3, MYH9, SLC25A6, RPL37, ZFR, NPEPPS, CSRP1, CACYBP, PTGES3, TFB2M, MTHFS, PDIA6, U2AF2, MIA2, H2BC18, UROC1, EDF1, CAPN1, PRKDC, CALU, H2BC9, LRRC40, UPB1, DDX39B, ACSM3, MRPL58, EI24, GLDC, SPTAN1, ATP5PB, LDHA, ACAT1, EIF4A1, CPOX, VPS36, HMGB1, AUH, ETHE1, XRCC5, HNRNPR, GATM, DDX17, STRN, RTRAF, AADAT, PHGDH, ARPC3, IMMT, NUP88, MACF1, APMAP, ERLIN1, CCT2, SEH1L, PSME2, REXO2, HAL, TMED4, RSU1, OTC, ALDH16A1, HNRNPL, YEATS4, ACOX2, NDUFB3, HPD, WDR6, HSPA6, H4C7, FECH, LPGAT1, MTMR12, UGT2B17, PHKB, ACADVL, TRMT61A, CYB5A, PHKA2, ACSL5, GC, ECI2, CLIP1, PSMA2, IAH1, IFIT5, MTTP, KYNU, NADK2, NQO2, COPS5, NUP133, PSMB10, COPB2, JADE2, CYP4A11, RACK1, UBA1, RDH16, RAB6A, MAP2K6, ABCB8, H3-4, HNRNPC, ALDH1A1, DIAPH2, NHERF1, BANF1, ALDH1B1, METTL25B, GPX2, RAB14, H2BC5, RNPEP, NUP205, CCT8, PRDX3, H2BC12, BCKDK, DGLUCY, CLTC, H2AZ1, APCS, POR, EIF3C, PABPN1L, FASTKD1, PMPCA, ATP5MG, SERPINH1, CLU, INF2, RAD23B, ANXA4, COASY, CAPZA2, HMGCL, OTUB1, USP9X, MTX1, TIMM50, H3C1, RAD50, NAA30, GPD2, NIPSNAP1, CALR, NDUFA7, MAOB, AP1B1, ITPR2, EZR, ZNHIT1, GOT2, APRT, SEPHS1, RPL26, ACOX1, FBP2, GAPDH, DKC1, PPP1R7, WDR75, GDI1, TXNL1, PHYHD1, HIBCH, LIMS1, PON1, PSMD6, PPA2, CDC42, ACAD9, MRPS7, SPTB, EPHX1, ACACB, PCBD1, SELENOH, GPX4, CHAMP1, CUL3, MRPS18C, H2AZ2, EWSR1, RPS27A, SMARCA1, MCTS1, PYCARD, LSS, PIK3R1, SIN3A, MCEE, ACADS, NANS, FAHD1, VIM, NT5C2, SND1, PFN1, CAMK2B, ABCE1, TRAP1, PLEC, RPL27A, AARS1, NUCB1, DTX3L, ACOT1, PHB1, SF3B1, TMT1B, PGM1, H2BC26, GDAP1, AKR1C1, MLYCD, HACL2, GCLC, PSMA3, NUDT9, ST13, FMO3, DCXR, STAT3, UQCRB, ATP5MF, H1-4, MED6, GPD1, ECHDC1, VCP, RER1, ACSF2, NPM1, AMT, GLO1, ADSL, MGST2, FDXR, DDB1, ERP44, ABAT, SEPTIN2, SAR1A, UGP2, IDE, IQGAP2, PCK1, BAAT, NDUFB4, MT-ATP8, CEPT1, MLEC, NOP58, ATL3, SUMO2, PDIA5, NAMPT, AQR, APEX1, CYBB, WDR1, TPP2, CISD2, GGCT, GFM1, UROS, UBA52, TXNDC5, RPL35, CCDC51, SPTA1, ACADM, HSP90B1, RPL34, SEC24C, PHB2, GSS, PDZK1, BCAT2, SNRNP70, RAD23A, SEPTIN7, TMEM205, RBBP9, BHMT, ACSS2, AK1, SULT2A1, FABP1, ARL6IP1, EIF2S2, NOMO2, ATP5F1A, SUOX, ALS2, ACBD5, AKR7A2, RPS19, SHMT1, H2AC6, PDIA3, ZNF22, PLIN3, GBP1, TXNDC17, RPL4, YWHAE, SARS1, RAN, ACAA1, PSMD7, GMPR2, PITPNB, RTN4, CISD1, UBR4, DPYS, GGPS1, GRPEL1, HNRNPA1, NSFL1C, SRRT, MRPS22, PSME1, EIF3L, CCT6A, ALDH5A1, RPL7A, WDR24, SEC14L2, RAB5A, S100A10, FDPS, COX17, EEF2, IFIT1, H4C1, SPATA20, HAGH, XDH, CA2, CPT1A, DIS3, SEC31A, ALDH3A2, RBBP4, ARIH1, SCP2, TWF1, XPO7, PPIF, NME1, UBE2N, ATP5PF, FAM162A, L2HGDH, MUL1, LACTB, CREBBP, CTDP1, HPRT1, CA1, COXFA4, PCMT1, CAPNS1, IARS2, AGXT, HNRNPU, RPS17, ENO1, NSDHL, DHCR7, ATP5MK, AMPD2, FGG, RPL10, ASPDH, MAP2K4, HACD2, DIABLO, CPS1, SLC25A13, DIAPH1, FLNB, RSF1, SEC23A, RAI14, ILF3, CROT, MAOA, PKLR, TSNAX, PGAM5, HP1BP3, SOD1, ALDOB, PUF60, ACADSB, CFL1, ATM, THEM4, RUVBL2, DOCK7, DECR1, TMEM53, CSTA, CAVIN1, ACBD3, SORD, MRPS24, RPS9, CAST, LASP1, CAVIN4, HSD17B7, DLAT, PSMB6, ATP5IF1, MTHFD1, OCIAD2, NAT2, MOB4, MYC, PSMD8, GOSR1, RPS14, DDOST, COX5B, NCOA2, CANX, ANXA6, MEAF6, ACSL1, LANCL1, ANXA5, ENO3, UQCC2, TMLHE, ABHD10, TXN2, HOGA1, PRPS1, TCP1, SNX2, TRMT10C, ADI1, BRD4, AGMAT, ARPC2, RPL18, SAR1B, FMC1, HSP90AA1, FARP1, CMPK1, TLCD4, SEC61G, PPIA, RPLP0, S100A9, MRPS27, TMEM120A, ESD, GMPPA, VPS35, GNPNAT1, RIDA, TNPO1, HSDL2, PSAT1, RPS8, TKT, UGT1A3, MCAT, MYDGF, SURF4, RPS3, APOL2, STARD10, BKGD, MAIP1, CLYBL, UGT2B7, GORASP2, LRPAP1, SLC25A5, DBI, ACLY, MRPL39, NIF3L1, HADHA, MYL6, GGCX, UGT2B15, DECR2, ADK, AK2, PRODH2, TPMT, PEX11B, BCO2, SPR, ETFDH, MDH1, KHDRBS3, SERBP1, HNRNPM, LACTB2, ACTL6A, COX7A2L, HNMT, HYOU1, ACSM2A, NNT, HARS1, PRRC2A, BPNT1, RPL36A, ACTB, VDAC3, LONP1, NAPA, KANSL1L, NEDD8, MMAA, TMT1A, UMPS, RABGEF1, GNAI2, ECPAS, HACL1, AASS, PDIA4, CPNE3, HKDC1, RPL14, TMEM245, INTS4, TRIM25, GSR, NDUFC2, ALG5, DDX24, COMMD4, ADH1C, PLPBP, MRPS23, DAP3, ALDH2, NARS2, ABCB10, GK, ACTBL2, SDHA, FHL1, CCDC22, ETFB, COPA, AP2M1, GPT, GDI2, ACACA, TARS1, EBP, ACSM1, MAT1A, NHLRC1, SMAD4, SLC25A4, PSMC4, HDHD3, PTGR1, UGT1A1, SLC25A3, KARS1, BRPF3, MSMO1, HCFC1, AP3D1, SAT2, NDUFA12, STT3A, RDH11, ROCK1, ECHDC3, AHNAK, IVD, AKR1C2, ERH, SRP72, PHYH, GCN1, RPL23A, ARPC1B, MRPL36, TUBA1B, MTOR, SULT1A1, BRD1, RPL5, COX4I1, COQ7, COX6C, PYGB, SSBP1, CTNNB1, GANAB, VDAC1, SRPRB, DDAH2, MPC1, RPL30, HSPA1B, CAND1, ATP5F1C, NUCLEOLIN, NDUFAB1, CAB39, TXNRD1, CAP1, HK1, CAT, USP7, HSP90AB1, RGN, CUL4A, RPL28, AKR1C3, TMX2, PCK2, GSTA2, PITRM1, ARCN1, RPL11, SDHB, OXSM, SFXN4, CBR1, ACTR3, RRBP1, CES1, S100A4, TATDN1, PAPSS2, AKR1A1, PRKAR2A, LARS2, BDH1, DDAH1, PPP1CB, CYP3A4, HADHB, EMC8, FH, CHDH, CCT5, D2HGDH, ABCD4, JADE3, PSMD3, GLRX, UGT2B4, ACOT8, CYP3A7, HSD17B6, LRRC59, RPL10A, HBD, NBN, H3-3A, TXNRD2, PABPC1, ADH6, SMC1A, LAP3, NUDT21, PDLIM1, HSPA4L, CORO1C, RPL35A, DCPS, GAMT, ACSS3, ARPC4, XPNPEP1, FTH1, PDHA1, MCCC2, CAPZA1, GLYATL1, GLYAT, EPHX2, EIF1, MACROD1, HARS2, SMARCA5, PTPN11, BPHL, PDLIM2, ACO1, WDR70, VAV2, DNAJA2, COPZ1, EIF5A, PTBP3, FKBP3, H2BC15, KYAT3, CTSA, RAB18, CYP2D6, BCL9L, HINT1, SAFB2, UGDH, HMGCS2, UFL1, ACOT13, PRXL2A, LGALS3, MMUT, CBR4, AHSG, HGD, PRDX6, RAB5C, TALDO1, ASMTL, HBB, SBDS, GLOD4, FAM185A, ABCD3, H2BC12L, HNRNPA3, CRAT, CBS, HIBADH, GOLT1B, EEF1B2, ACTN4, RPSA, HAO1, MDH2, DSTN, ACAD11, ERO1B, H2BC14, PURA, UQCRC2, LTA4H, SERPINB9, CRYZ, ASL, FAF2, HSD17B13, SCLY, MMAB, B2M, NAE1, RAB1A, ARF6, PGM2, ATP5F1E, CTTN, A2M, NIT2, SNRPN, TUBB4B, NIPSNAP3A, ABCB7, SNX1, MAT2A, UNC45A, TUBB, KHK, GSTZ1, GOT1, PSMD11, SCCPDH, GCDH, EEF1E1, FARS2, ADH1A, ACAD10, ELOVL5, HBA1, RPL6, ANXA1, GLUD1, AKR1B1, RECQL, BCKDHB, PSMC6, PDPR, PCBD2, PEX2, CPPED1, RPL24, FAHD2A, PFKL, LRPPRC, WDR91, RPL19, FERMT2, COL6A2, CMBL, FMO5, DHTKD1, RAB2A, FAU, CYB5R3, CLPP, BLVRA, GSTK1, ETFA, VCL, PGD, H2BC3, AOC3, ATP5MJ, ATP2A2, TAOK3, ACTN1, APOH, DMGDH, SUCLG2, LMAN1, PSMC2, ACY1, NLN, SPRYD4, PEPD, RPS12, GATD3, RARS1, TRIM28, P4HB, GSTO1, ATAD3A, OLA1, RAP1A, HDAC1, GALM, MTARC2, PRKAA1, DYNC1H1, ALG2, GARS1, LGALS4, CISD3, ACOT9, LCLAT1, CORO1A, TOMM70, KDM6A, APOC1, AIFM1, ACAA2, PTGES2, ACADL, CS, MATR3, PRDX2, RAB35, ENTPD5, PTPA, SERPINA1, PIP4K2A, ALDH6A1, COMMD10, ADH1B, GYG1, APAF1, HP, ATP5PO, SPCS2, STOML2, IDH2, PGK1, EHHADH, SMC3, TRA2B, UQCRH, PPA1, ACYP2, AHCY, ALDH4A1, UBLCP1, EIF3B, H2BC13, DMXL2, TOM1L1, NDUFA2, ALDH8A1, CYC1, LETMD1, GSTA1, CYB5R1, EIF4G1, SOD2, AP2B1, HSPE1, UQCRC1, AKR1C4, STIP1, NAXE, VDAC2, DDX1, CAVIN3, DOCK6, ISOC1, TMED10, SLC25A1, HMOX2, KRT18, PSMA7, TMEM256, THNSL1, PARP1, USP14, APOA1, DNPEP, MPST, ECH1, QARS1, BAIAP2L1, HMGCS1, GAPVD1, ACO2, ARHGDIA, PARK7, BCAP31, CYP8B1, DNM2, LYPLA1, EIF4E, H1-0, PGLS, DDT, RPS20, RPS10, OGDH, MACROH2A1, PSMD13, SQOR, UQCRQ, DUSP3, RPL27, AFG1L, OPA1, SFXN2, STAT1, GBE1, DCTN1, PRKCSH, TST, DHRS2, TECR, OCIAD1, PNPT1, RPS4X, TPM3, RPN2, RETSAT, KMT2C, PIPOX, TPM4, FTL, NDUFB6, ATP5F1B, RPS7, RPL7, SNU13, G3BP1, PLA2G12B, LYAR, MSN, APOB, DHX15, RPS6, MRPL47, G6PC1, UBE2L3, CPSF4, NNMT, YWHAG, PPIB, PPP1CC, SPG7, SNX5, SHMT2, KCNAB2, ECHS1, CPT2, RHOT1, HSPA8, TXN, FBXO22, MIF, NAA50, RAB13, TPI1, PGAM1, LYPLAL1, NUP98, GNPAT, PLS3, PPAT, CYP2E1, ING5, DLST, HNRNPD, TYW1, ALDH18A1, RPS16, PSMA6, S100A12, H2AC14, RTCA, FGA, NUP188, PCCA, ARG1, FARSB, SLC27A2, ACOX3, ATOX1, RPS13, PYGL, FBP1, RALYL, HDDC3, CBX3, PARVA, LMNB1, PSMD12, AMACR, UBE2V1, PCCB, CKAP4, ABHD11, AMBP, PMM2, ALDOA, ACTR2, PPM1G, SULT1E1, RPS23, ATP5PD, PSMA4, NARS1, PGRMC1, THOP1, PECR, RAB21, PCBP1, MGST3, XPNPEP3, SLC25A18, FASN, SUCLG1, PRRC2C, EML4, RPL18A, UNG, CSTB, ANXA2, ALDH9A1, RAB10, AFG3L2, RPL13, PGRMC2, ACSL6, RPS3A, ING4, NAT10, TMEM209, RPS25, AP1G1, PSME4

Column: 12943_2024_2199_MOESM3_ESM.xlsx-Ubiquitination-Gene_Name
Genes (1171): ABCC2, APOE, UBXN6, VDAC3, SND1, MSN, CYBB, TXNIP, ACAA2, MATR3, TARBP1, HSD17B7, EHD1, PEX5, UBR5, PDXDC1, CAPZA2, PSMB5, POLR2A, TGFBR2, LYVE1, USP19, SACM1L, CYP4A11, HSP90AA1, AP2S1, YIF1A, ABHD6, RRAGC, SSR3, ARAP1, LCP1, AIFM1, SLC22A7, TRIM47, MAOA, CPT1A, NDFIP1, GSTA1, IFT122, SHKBP1, TBC1D17, ACY1, PDIA6, OSBP, GBP1, LAPTM5, EHD4, RTN4, NUB1, TXNL1, TECR, GET4, ACSL5, GART, SCCPDH, GTF2I, MLEC, GFUS, AP1M1, BIN2, SLCO2B1, SDS, MIB2, DCTN1, ME2, NFXL1, HSP90B1, RPN1, ANXA6, ZMYM3, ABCB6, NUP133, USP24, RBM4, GCKR, SLC4A1, PFKL, SLC26A11, YWHAZ, CYBC1, NGLY1, JAK1, SCD, H3C13, EIF4A1, MED16, LMNA, MYD88, ADRM1, EFR3A, FBL, CDK5RAP3, ARFGAP1, PIK3R4, ALDH1A1, GINM1, TRAPPC5, RTCB, DPYD, FADS2, PHLDB1, ATXN3, ZZEF1, GPATCH8, STEAP3, MROH1, HSPA4L, SLC30A10, OCLN, HPRT1, CUL9, NAA15, DDX3X, CLTC, ALS2, CLTCL1, CYP7A1, ATIC, CBS, EIF2AK2, UGT2B10, NUP155, TGM2, PPP2R1A, CYP2J2, HSPA8, CYP3A4, CYP51A1, PSMC3, SAMD4B, UGP2, SLC29A1, USP4, UBR4, ANXA2, MAOB, RAD23A, ERBB2, ADIPOR2, TAT, TM7SF3, FTL, UBE2K, CYP4F11, PHKA2, CDC42, REEP5, CUL4A, APOL6, PSMA3, DCUN1D1, H2AC12, ITGB1, PCNX3, FMO5, RPS9, CNNM3, VAMP5, PSMD4, GIMAP5, TTC38, FABP1, TNK2, CIAO1, TPD52, SKIC2, IQGAP1, CAPN1, SLC43A3, MCM6, HAO1, GOPC, EEF1G, ALDH1L1, PDCD6IP, CRAT, RNF115, CMBL, SLC3A2, HBD, HNRNPH2, ADH1B, STAM, CYB5A, BHMT, TMBIM6, TUBA1B, PSAT1, NRDC, BCOR, DCPS, GLYCTK, AP2M1, TDO2, ZC3H7B, DNAJC13, PIPOX, U2AF1, PAPSS2, CMPK1, ITM2B, ACTN4, CLDN3, FTH1, SMAP2, IFIT3, RPL10A, GALK1, CYP2A6, MAPK8, GGCX, CYP2C18, RAP1B, ATP5PB, CLUH, TMT1B, ABCD3, MFAP3, ALDH8A1, KARS1, PRPF8, ZFYVE28, TRIM13, PURA, RPS12, ANXA5, ARHGAP26, RPS11, SLC40A1, UGT2B4, JAK2, SLC25A13, ABCB11, GDA, IFIT1, TCP1, SLC5A6, RNF185, GSDMD, SREBF2, CLIC4, PRKACA, YOD1, NDFIP2, SPTBN2, NCKAP1, EZR, SMCHD1, ADH6, PBLD, UBE3A, SULT1A4, RPL30, HSD11B1, HBA1, CCT3, GORASP1, EEF1A1, ITPR2, PGK1, PSMD10, SFN, SPTAN1, RAB13, IPO5, SLC43A2, HSPBP1, NAMPT, CYP8B1, COPB1, CETN1, H2BC12, SLC51A, FPGS, PSMD6, DBI, ACOX1, NIF3L1, LMF2, MYO1B, STT3A, MIB1, MKRN2, SSH3, CHIC2, LTA4H, ACO1, EMD, ENO1, OGA, NBAS, A1CF, SGTA, GNA11, PML, LRSAM1, GNAI2, SNX33, ACVRL1, COPA, PIK3C2A, GAPVD1, CDC16, UROC1, PSMC1, ABCB1, DNPEP, SPG11, VPS18, ABCB7, SEPTIN9, CCT5, RPL10, RAD18, AGXT, SDC1, PRPF6, PLEC, IDH1, DAD1, DDT, GBP7, RPL19, CHIC1, EPHX1, DCXR, PLPP3, TMEM45A, SCAP, EEF2, PCM1, HUWE1, GPR108, PEX3, EGFR, PHGDH, PARP14, MAT2A, UBE2N, RPLP0, BAAT, MYO6, SRPRB, RABL2B, NIBAN2, COPS3, PPIA, MCM7, CDC23, RAB8A, AKR1C4, SEC61A1, TRAPPC13, SELENBP1, VPS13C, TRIP12, STAT3, VCPIP1, ASCC3, USP14, USP13, DOCK2, ABHD15, PGRMC2, DNAJC5, ILK, ANKIB1, ANAPC2, EEF1E1, TKT, HADHA, MAN2C1, GSTO1, CRYZL1, HSD17B4, CDIPT, COMT, NAT1, IFIH1, SLCO1B1, AKR1C2, CYP2A7, HECTD3, PIP5K1A, DHRS7B, RPL24, GRHPR, NIT2, CASK, NOAZFP, MTURN, ARPC4, IDE, BAG6, TYK2, SURF4, SLC2A2, STOM, HNRNPM, UBA1, MTCH2, DIO1, BCAP31, PTTG1IP, GPT, TMEM176A, MAT1A, STAT1, PKLR, PPP1R7, UBE2O, OTUD1, PPP1CA, WIZ, SLC46A1, TRAF2, SDC2, CYP2B6, AKT1, AOX1, ALDH9A1, SERPINB6, CASP8, PIP4K2A, FLII, CACYBP, FKBP8, SLC38A3, EPN1, VAMP3, PARP10, GNAS, C5orf15, PLSCR1, SNAP23, EPRS1, ESYT1, NUP188, TTLL12, APOL2, AMACR, RHOT2, LAPTM4A, CFL1, SLC15A4, ZFYVE16, IFNGR1, APOC4, ESD, DDI2, PTBP3, USP47, FBP1, MVP, XDH, TBCD, ACTBL2, GATM, FTCD, SLC30A1, ADH5, AGL, WDR1, CUL1, TTYH3, HAO2, COL6A6, KDM5C, RCBTB1, SLC16A1, UPF1, CYP7B1, CDA, UBC, SLC43A1, PSMA2, RIC8A, TFG, ACLY, ASXL1, FASN, ALG1, ATP5F1C, HNRNPA0, USP25, PSMB9, EPM2AIP1, RO60, PFN1, ACADVL, PCK1, AKR1C1, SCP2, GORASP2, ENO2, HINT1, GPM6A, CSF1R, SNX14, TMEM63A, MBNL2, PSMA1, UBE2V1, SEC22B, USP5, RDH11, COPS5, PYGL, NUTF2, HSD17B13, RAB10, SEC24A, HSPA9, ABHD2, PGRMC1, ZDHHC5, NFX1, G3BP1, CNP, USP7, VCP, PGAM1, GSTA2, MAGED2, CDH2, GCN1, CAT, SESN3, SREBF1, SAR1B, SAR1A, CYP2C8, PECR, PDXK, AUP1, CAMK2D, ARIH1, LSS, CCT2, H2AC6, EDNRB, DSTN, RHOC, NUDT22, TXN, ARHGDIA, MTHFS, RPL18, GCLM, ATP2A2, PLXNB2, HNRNPH3, TNPO2, CPNE2, ALDH2, OPTN, OTC, ARAF, ANP32E, TMPO, PIGV, UBE3C, MLKL, VAMP8, RPS20, HSPA4, AIF1, ABCC3, AIP, LAMTOR1, RPL6, EIF3C, CASKIN2, PTRH2, HNRNPF, ALDH3A2, RNF213, CD151, ST13, ALDH16A1, GSTK1, TRIM28, GJB2, VTI1B, ARHGEF40, OGFR, CPNE1, CCDC50, STBD1, PSMD7, ABCB4, INSR, APOA1, USP30, PEX1, PSMB2, PTGES3, HPD, UCHL5, FLNB, HPS6, PTPRF, SLC7A2, SLC13A5, GARS1, VIM, NMI, NEDD8, RMDN2, BLVRB, RPL13A, TRPV4, GALK2, ABCG8, TOLLIP, SDCBP, USP9Y, KRT18, RACK1, HMGCR, ARPC1B, INTS3, RPS3, CLTA, NUP98, ALDOC, FBXW5, CLINT1, SEC14L2, DNAJB2, HP, BIRC2, RAB27A, LMNB1, SLC6A1, RNF123, SMIM14, VPS36, RPL12, ZC3H7A, SPTLC1, TLE5, BROX, FOXA3, EIF3K, GHR, AKR1C3, GRAMD4, RAF1, YWHAE, KLHL22, MYL6, EIF4A3, HBB, TNFAIP2, RNF170, HNRNPC, TNPO1, TTPA, SYBU, CNDP2, FMO3, SDSL, AP2A2, CYP2C9, SLC27A2, DHRS1, VCL, MINDY1, RBCK1, ARCN1, G6PC1, QARS1, COX6B1, STK10, FBP2, NEK6, ORMDL1, PMVK, UBXN1, EPB42, TRIM14, JOSD1, XPO1, RAC1, FERMT2, DCAKD, CBR1, DPYS, SEC24C, CTNNB1, SLC12A2, CCT6A, MAPK14, GNE, HERC4, DYNLL1, ADGRE5, RPL7A, NIPSNAP1, ARL8A, NOC2L, PAH, KCNN3, ANPEP, AKR1D1, RABAC1, IPO11, C2CD2L, CAMK1D, NPLOC4, TBC1D24, RPSA, RDH16, ATP6V0A1, SF3B3, STX4, ABCA6, AQP9, FARP1, PTBP1, GGA3, RTL8C, ARMC10, STT3B, HSD17B6, UGT2B11, ARL6IP1, ATP1B1, PI4KA, EIF3E, PIK3AP1, ECHS1, RAB1A, MOV10, UBE2G2, TALDO1, SHOC2, MSRA, HSP90AB1, USP11, ATM, SLC37A4, TMEM45B, TEX264, RPL3, VDAC1, ACBD3, TOMM40, HNRNPK, CHN2, SLC16A13, ILF3, ADH4, KPNB1, PSMC2, HSPA1B, CPTP, CLDN12, PSMA6, SLC27A5, TCAF1, SAMHD1, TKFC, PELO, SNX12, FH, ACTR2, SSB, SEC31A, ARG1, DDB1, SNX29, LEPR, LGALS8, DAGLB, ACTN1, ACOT12, SOD1, NR3C1, ANKHD1, ITCH, PSMB7, PCBP2, ANKRD13A, ZPR1, YWHAG, PSMA5, ERCC5, PSMD12, RNF167, ZC3HAV1, OSTM1, TRIM25, NUP205, SLC4A2, RTP3, TPI1, DNAJB6, DENND11, ACAT1, SHMT1, BID, SULT1A1, FSCN1, AADAC, GJB1, RNF14, WAS, EIF3A, RNH1, NACA, MVK, EIF3B, PKP4, GPI, EIF5A, ALDH7A1, YWHAQ, FDPS, TOM1, UBE4A, SNX3, SEC23A, USP3, ARFGEF2, RELCH, GJA1, TMED4, LSR, GLUD1, ORMDL2, NUP160, MTX1, BHMT2, ALDOB, FAF2, AHR, TNS1, RALGAPA2, CTNND1, PGM2, PAICS, NUDT4B, HLA-DRB1, TNFRSF1A, PRKDC, MTHFD1, UCKL1, STEAP4, HNRNPUL2, WWP1, TXNDC17, PAQR7, GPAA1, DHX9, SLC27A3, NAPRT, PSMB3, PPP2R5D, LRBA, SULT2A1, GOLGA7, SH3TC1, AHCY, EML4, NEU4, CYP3A7, CCT8, HNRNPH1, TNPO3, NPDC1, OGT, HNF4A, UGDH, BTF3L4, SERPINB1, GPS1, ASL, ARMC6, UNC45A, UBA6, RFTN1, YWHAB, ATL3, CHD4, HSD17B11, BCL2L1, IPO9, SNX2, PPP2R1B, ATP6V0D1, DVL2, POR, PSMD1, XRCC5, RPL9, TBL2, SUCLA2, ASS1, NUP107, HTT, DAG1, ABCA1, FRY, CYP1B1, CMIP, ABCA8, TUBA4A, IFITM1, HM13, POLR2B, DIAPH1, ECH1, ADH1A, PSMD3, STXBP2, CTH, MAGED1, CAVIN3, GBE1, TPP2, NONO, NAGK, FRYL, WDR81, CLPTM1, WDR55, WARS1, ITGA9, TLN1, ASCC2, NME1, MTOR, ERCC2, RPS3A, SPART, INF2, MACROH2A2, STK11IP, MYO1G, RPL27, CORO7, IL32, FN3K, ATP11A, RAD23B, SERPINA1, AGFG2, LDHA, MYO1F, FXR1, PKM, CAP1, QPRT, RLF, RNF31, UBFD1, NBR1, ATP6V1A, HCK, USP9X, PECAM1, SELENOO, EIF2S3, FLOT2, TUBAL3, ACAA1, OTUB1, RINT1, TCEAL4, NGEF, CYP4F2, SIDT2, PNP, TMEM192, SARDH, TRIM26, UBAP1, MTARC2, RIGI, OAS2, RNF149, ACACB, XPC, HSPB1, CUL5, TMEM59, LITAF, HGD, LAP3, BRAT1, NPC1, VDAC2, GYS1, UBE2V2, ANXA4, H2AX, TST, ATP5F1A, ARL6IP5, QRICH1, NCKAP1L, RNF5, VAT1, TSNAX, PRKAA2, GLUL, ATP1A1, EXOC6B, RETSAT, MGST1, ERBB3, CAMK2B, TUBB, HPR, CYP2D6, PGD, CLDN1, PLIN5, CYP2E1, NADK2, RPN2, SDC4, CYP1A2, VARS1, APEH, TSN, SORD, ARAP3, RPS7, ABCE1, EPS15L1, ILF2, SOD2, PLXND1, GOT2, AHNAK, DTX3L, STAT2, DHCR24, PCNA, ELP2, RUFY1, PRDX6, ALDH4A1, HMGCS2, DIS3, TMT1A, EPS15, TSC2, HERC2, PPCS, HDLBP, SRP68, PLCXD1, SLC38A4, OPLAH, PLS3, MAPK1, ACSL1, MTMR12, BTN3A3, WIPI2, FES, PRDX1, PSMF1, COPB2, HNRNPU, USP36, RHOT1, H2BC10, PCBP1, APOC1, ACTB, CPS1, CRYZ, AKR1B10, HDAC6, OLA1, BAG1, DLG1, IDH3B, EHHADH, MFSD1, ADH1C, H4C1, SHARPIN, GIT1, PSMD5, APOA2, SLC22A9, BLOC1S2, PSMD13, CLP1, APOL3, ANKFY1, ABCD1, CTNNA1, GAPDH, BAG2, ATP5F1B, PICALM, TMUB1, SCAMP3, ARL8B, PHB2, SCAMP1, MDH1, GPRC5C, BTN2A1, RIPK1, PTGR1, GNG5, RECQL, MAPRE2, RPS2, DESI1, LRRC57, FRRS1, AP1G1, SLFN5, UBA3, GAK, SPTBN1, GNPDA1, ANXA13, CAD, DHRS3, FMO4, CYP3A5, DSP, UBR2, SDHA, IQGAP2, FOCAD, NUMA1, PARP12, USP34, GJA4, SQSTM1, ALDOA, RPL4, UBA7, MYCBP2, RHBDD1, PSMA4, TMEM176B, AKR1B15, TYMP, RAB3GAP2, ESRP2, MACROH2A1, PSMD2, CLIC2, GTF3C3, DLD, KYNU, TELO2, PTPN6, HSD17B12, PARP9, KHK, N4BP2L2, CAV1, AR, MAP2K3, RPL18A, MINDY2, HSPD1

Column: 12943_2024_2199_MOESM3_ESM.xlsx-Lactylation-Gene_Name
Genes (448): CTTN, AHCY, CNP, PSME2, COQ9, ACSL1, HNRNPA2B1, BCAP31, LPP, SUMO2, FLNB, HSD17B6, CCT6A, SPTBN1, DBNL, HNRNPK, ADH5, DLD, SOD2, HP, PCBP1, ALDH1A1, ATP5PO, PDLIM3, HSD17B10, STAT1, AIFM1, ACOT13, BDH1, CHMP2A, FTL, SLC25A5, ECHS1, PFKL, FBP1, ATP5PB, HADHA, NEDD8, ACTR2, NUDT21, CLTB, RIDA, KRT18, ETFA, GOT1, ALDH3A2, HSPE1, MTHFD1, LACTB, HADHB, RPS15, ACO1, YWHAE, SHMT2, DNAJA2, QDPR, VIL1, H2BC21, SOD1, HADH, ALDH9A1, NNMT, CDC42, NSF, GSTK1, HBB, EPHX2, PDIA3, P4HB, ACSM2A, H3C13, RPL27A, CAP1, AGXT, ACTN4, CCT5, CORO1C, FMO5, TUBA1B, BIN1, CUTC, PCYOX1, ADH1A, CBS, SLC25A4, GSTO1, AKR1C4, FBP2, ANXA6, LANCL1, MCCC1, STBD1, GPD1, APEX1, HMGCS2, VTA1, SPTAN1, SFN, XRCC6, NANS, DSTN, RRBP1, PCK2, PAICS, HBA1, CNDP2, RPL6, ATP5F1C, CMBL, MAGOH, GSTA2, CAT, PRDX6, NNT, SEC14L2, EDF1, S100A10, PGD, SULT2A1, MDH1, ALDH5A1, HSPA1B, TXNRD2, PSMD9, RPL19, APOA2, ATP5F1D, GLDC, KHSRP, IVD, AASS, ADH4, PRDX2, FH, NADK2, PRDX4, TPR, VAPA, GATM, UQCRC2, PARK7, ACAT1, GLUD1, ETFB, LMAN1, AK4, MTTP, CISD3, HNRNPU, HIBCH, HDAC6, LMNA, ACAT2, ACTG1, RPSA, H1-4, OTC, DPYS, TUFM, ACTBL2, MGST1, ERLIN1, HMGCL, ACSM1, ADH6, ANXA2, ALDOB, RPL7, RPL5, ENO1, ACY1, NIPSNAP3A, ATP5MG, ENSA, CPS1, CBR1, ACADVL, RPL26, CTNNA2, HBD, ACAA2, FTH1, CTSD, HSPA4, IDH2, CA1, TAGLN2, NIPSNAP2, PGLS, CCT2, STIP1, GANAB, VIM, SMC3, CES1, SPRYD4, TUBAL3, PPIA, RPL3, GRHPR, GMFB, TKT, ATP1A1, FASN, GYS2, CS, QPRT, ALAD, UGP2, PCBP2, SLC27A2, SLC25A3, PSMA1, LDHA, EHHADH, ESD, SORD, DNAJA1, ADISSP, HSD17B13, GPI, BHMT, GDI1, RTN4, H4C1, UBE2V1, RPS8, ARG1, RBP1, SUCLG1, PTGR1, PFN1, MSN, UGT1A9, ALDH1B1, CYB5R3, CALM3, H2BC5, EEF1B2, TALDO1, FABP1, HINT1, ECI1, TBCA, TMT1A, YWHAQ, UGDH, MTHFS, ATP5PD, PDLIM5, MTARC2, BDH2, GSTA1, FDPS, CYB5A, SUB1, PLEC, MPST, MT-ATP8, HSPB1, VAPB, NIPSNAP1, EEF2, RBP5, RPN1, SUCLG2, SLC27A3, RPS25, CRAT, PYGL, MCEE, ADH1B, AHNAK, ISOC1, ARCN1, PRKDC, HSPA9, ASS1, H2AC14, GBE1, PDLIM1, ALDH1L1, PRKAR2A, COX4I1, SHMT1, RPS10, HSP90AA1, GBP1, ATP5IF1, ACADS, TPM4, ACSM5, DBI, MGST2, PCCA, GALM, RPL11, HMGB1, SNTB1, TPI1, PHB1, NAP1L4, DDX39B, CTH, NME2, MDH2, ACOX1, PRRC2A, ATP5F1A, LAP3, RAN, HPD, EEF1G, PIPOX, ACAA1, RPL10A, HNRNPD, ATP5F1B, ATP2A2, PSMA3, SLC25A1, PCMT1, RPS3A, SERPINA1, RPA1, H2BC18, PRDX1, APOA1, NME1, ECI2, TKFC, DDAH1, AK2, ARHGDIA, H2BC12, SCP2, CYP2E1, AGL, GLYAT, YWHAB, PCK1, PGAM1, FIS1, PHB2, BAAT, ACO2, IDH1, ADH1C, AKR1C2, BKGD, H1-0, ADK, NUCKS1, HSP90B1, CBX3, FTCD, HNRNPC, ALDOA, RPS27A, AKR1C3, BPHL, MAP4, ALDH4A1, DDT, GAPDH, IMMT, PSMA7, PPIB, PGRMC1, CLTA, GOT2, TPM3, TECR, HSD17B4, CAST, VCL, ALDH6A1, CHMP4B, MAPRE1, NUCLEOLIN, TST, ASL, HDAC1, ACSF2, DMGDH, SBDS, ALDH7A1, H2BC1, KAT7, ECH1, GLUD2, GATD3, ANXA4, ACSS3, PEBP1, CSRP1, EML4, EZR, ATP5PF, MTA2, RPL29, YWHAZ, EIF3B, RPL7A, LASP1, SDHA, CALR, ETFDH, TXN, ACADM, FKBP3, HSPD1, S100A11, EBP, FAM162A, PGM1, EPHX1, RPS20, ABAT, AGMAT, CFL1, AKR1C1, HSPA5, ACSL5, ALDH2, HDGF, HSP90AB1, ACTN1, DCXR, TMPO, NDUFA5, NPM1, ANP32A, DECR1, CALD1, PDIA4, HSPA8, PDAP1, RPL18, AKR1A1, HNRNPF, UBE2N, TF, PGK1, HSD11B1, TMED10, CHMP2B, ECHDC3

Column: 12943_2024_2199_MOESM3_ESM.xlsx-N-glycorylation-Gene_Name
Genes (808): TSPAN9, SYPL1, KLKB1, CD151, CRELD2, FKBP5, AGT, MAOA, CLDND1, ALDOB, MPZL2, STT3A, FLT4, LRP1, ATAD1, MAN1A1, TGFBR2, ITGA2, BMP1, EMILIN2, A2M, ERLIN1, ADH1A, PLXNA1, P4HB, EFNA1, TNFRSF11B, CHORDC1, ELANE, CRTAP, TLR3, AEBP1, SLC22A7, PTPRJ, TLR1, DPYS, ST3GAL6, UGT2A3, ARG1, ATP6V0A2, EMC1, PBXIP1, SQOR, LAMC1, SLC39A14, RRBP1, CD226, HLA-E, CRELD1, MST1, F2, ENPP7, FKBP14, PLA2G12A, NT5E, PPIB, ERAP1, CPE, PTTG1IP, NAALADL2, CD274, PTK7, ICAM1, ARSD, CD40, SIGLEC7, ITPR1, TM9SF3, ANTXR1, FETUB, LAMA5, HEPH, LAMB1, OLFML1, CPD, PLBD2, OGN, EMILIN1, NCSTN, ATIC, SLCO1B3, GPC1, RBBP7, CTSB, MYORG, ALG9, CEACAM1, CD101, RNASET2, SIRPB1, F3, EZR, BTN2A1, ITGAX, NCLN, PIEZO1, SOD2, CDC50A, SLC43A3, PLPP1, ERMP1, SVEP1, JAM3, TXNDC16, GRN, YBX1, GGT5, CNNM3, TRA, COL1A2, OS9, A1BG, SIAE, GOLM2, ESAM, P3H1, EFCAB14, RECK, MASP1, FOLR2, OSMR, LGMN, TMPRSS6, ITGA3, PCYOX1, HSD11B1, SERPINA7, CTSF, UGT2B15, ADA2, FCN3, PRNP, TFPI, PTPRF, CPXM2, NPTN, HPN, AKR1C3, SIL1, CPS1, TOR4A, BST1, CFHR2, ANO1, CD6, CHST12, PTGFRN, BTN3A2, UGT3A1, MMRN1, IL1R1, KHSRP, LTF, BCHE, LAMA3, ANGPTL2, LPP, DPEP1, CLEC14A, ACE, ECM1, CPM, CALU, TMEM9, TM2D1, TMEM26, HSPA4, ARSB, CDH5, STIM1, STAB2, ASGR2, MRGPRF, NEU1, EGFR, ICAM3, WDR1, CPVL, HPX, ITGA5, LRP5, STS, FBLN5, DCTD, SPON1, SPTAN1, JAM2, LTBP4, TMEM131, PRDX6, FUCA1, SEMA4G, H6PD, LMF2, VNN2, SERINC3, FAM234B, PLXNC1, PPT2, CEACAM6, FBLN1, ADGRA2, IHH, PPT1, CD302, PRG4, SELENOP, C6, NOMO3, CP, SLC29A1, KNG1, AQP1, M6PR, B3GNT2, IDUA, GGT1, MRC1, POMT2, CD276, LRRC32, SHBG, C2, LRP10, CTSD, ITGAM, SLC2A13, CD34, RBCK1, ANGPTL6, HSP90AB1, VARS1, ACO1, SLC9A7, GCNT1, LGALS3BP, EML4, NCEH1, TM9SF1, CD47, CD59, INSR, PECAM1, MINPP1, IL2RG, AZGP1, LAMP3, ANPEP, TERB1, LAMA4, PTPRK, PIGR, HLA-DQA1, PLTP, APOB, C4BPB, CD72, TTC17, FZD4, VCAM1, ALCAM, CD74, PCK2, PON1, PLA2G15, AADAC, MAN2B1, GP5, COL12A1, ST3GAL1, PRELP, FAM234A, SIGLEC5, FBN1, GZMA, COL6A3, TMEM259, PDCD1LG2, TMED9, ASPH, EMP1, ICOSLG, EPHB4, GNS, PIGT, ANGPTL3, ICAM2, ITGA6, ENPP1, TOR1AIP2, ITGA4, PEBP1, VASN, HYAL2, ARSL, SEL1L, PTPRS, PRF1, APLP2, ITGAV, NRP1, CLPTM1, GALNS, NAAA, GNPTAB, SPPL2A, FGA, SORL1, TMEM87B, ASPN, JCHAIN, CTSL, ASAH1, TFR2, KPNB1, GLCE, PLG, TNFRSF1A, ART4, MPIG6B, ATP1B2, POGLUT3, CEMIP2, YWHAB, ALPL, SERPINA4, GPLD1, ST14, VNN1, EFNB1, EDEM3, NUDCD2, HSP90B1, ITGB2, HP, CFAP95, FTH1, LRPAP1, ERGIC2, VCAN, IL18R1, NAGLU, ATF6, ADAM15, LTBR, PRKCSH, VDAC1, TEK, TGOLN2, ETFDH, GBA1, WFS1, TMX3, PGAP1, ITGB3, SCARB2, SERPINC1, FST, HMCN1, SLC35A5, CD163, TFRC, CST7, UGT1A3, SIGLEC1, NEMP1, ITPR2, C1QA, CACHD1, DSTN, CMA1, FGL2, RNF128, TIMP1, ITGA1, MCAM, CD36, CEACAM5, CDC50B, RFNG, HJV, HSPA9, NUP210, HFE, PTPRB, HSPG2, KIAA0319L, EOGT, CR1, VWF, C1S, HNRNPC, OGFOD3, NAGA, NCAM2, SLC11A2, TACSTD2, RPL30, IDS, AGA, BTD, POMT1, UGT1A4, ITGA9, COL14A1, CNNM2, MOXD1, CD46, CASD1, SIRPA, DCBLD2, ABCA2, IGSF8, SEL1L3, COL6A1, SLC3A2, B4GAT1, THY1, AGO3, SLC46A1, PLOD2, ADGRL2, BLM, PLXNA2, FMOD, FGFR2, SGCE, PLBD1, PPIC, CDHR5, IL4I1, POFUT2, FAT4, MCOLN1, CDH2, P2RX4, CLEC12A, CAT, FCGR2B, ASGR1, P2RX7, DPP7, GAA, SUN1, RNASE6, LEPR, TNFSF13, ITGB5, CFH, AOAH, HLA-DPB1, ANO6, NPR3, SERPING1, CTSA, HNRNPL, NECTIN1, HRG, TXNDC11, CFI, P4HTM, ABAT, TSPAN8, IGFBP3, MARCO, GDI1, CPN2, SMOC1, PIPOX, ANGPTL4, DCXR, DPP4, FGFR1, ATP6V0E1, IL6R, SLC27A2, ITGAL, PGAP6, TOR2A, CD44, GZMH, CLN5, CPQ, FAM177A1, CEACAM8, GPR107, ST3GAL4, FBLN7, HLA-DRB4, PON3, FAT1, APMAP, PROC, PLXNB2, FAM20A, P4HA2, BGN, INHBE, ATP1B1, SERPIND1, PLOD3, AOC3, SEMA7A, ECE1, OLFM2, LYVE1, DNAJA1, ERBB2, JMJD8, F11, TLR2, PTPRC, CXADR, PCDH1, THOC7, PGAP3, TM2D3, COL1A1, VSIR, GLG1, SCAP, PLOD1, LAMA2, ERO1B, GBE1, IGSF3, CTBS, LMAN1, GLMP, MAN2A2, TMED4, SORCS2, ERO1A, LIPA, STEAP4, FCGR1A, GOLM1, LUM, PPM1L, CNDP1, SERPINA3, C1RL, ARSF, EFNA4, CD5, ROBO1, CLEC1B, ENTPD1, CTSC, ENPP4, TPP1, LNPEP, ERAP2, SULF2, MMRN2, TMEM245, NEO1, ORM2, COL6A6, LMNA, ADGRE5, HYOU1, ITIH2, IL6ST, ADAM10, C4BPA, UGT1A9, F7, EXT1, CYBB, AKR1C4, CD164, P3H4, ERBB3, ACAT1, ABCA1, COL5A1, GLB1L, MSR1, FOLH1, GLTPD2, FLT1, FAS, CCT3, CD200R1, SLC44A2, SDHA, CFHR3, AKR1B10, CD33, TSPAN6, LILRB5, CD28, TKT, MERTK, FN1, MFAP4, POGLUT1, ACE2, CALCRL, ADGRL4, TUFM, TNC, ERLIN2, ACAA2, ITIH3, CLU, PLPP3, ERP29, ATRN, ITGB1, GLB1, HLA-DRA, CLTC, BST2, AXL, PLXNB1, PDIA4, ST6GALNAC6, GPNMB, LAMB2, RNF13, NTN1, MRC2, FNTA, MT2A, COL6A2, UNC5C, GGH, SAMHD1, F5, CD63, MTTP, GUSB, FCGBP, AHSG, TOR1B, SLC22A3, IGF2R, THSD4, SSR1, CADM1, CACNA2D1, AFM, PTPRM, SLC15A4, RPL3, PSME1, MME, SCN7A, GALNT11, TAF15, GZMM, CD82, NAXD, CNTN4, LRG1, YTHDF2, THBS2, SSR2, ACP2, SLC12A4, MEGF8, HSPA8, B4GALT3, CD200, VTN, NPC2, FUCA2, PLXND1, HLA-DMB, RBBP4, STAB1, MILR1, ORM1, MET, KLB, ERLEC1, APCS, SGCD, ADAM17, GRPEL1, TPST2, PSAP, TPST1, FOXRED2, TLR8, GGT7, SLC44A1, ADGRG6, COLGALT1, ZNF117, PON2, DPY19L4, HEPACAM, F12, GLT8D1, CTSZ, ENPEP, CD38, ATG9A, IKBIP, SEMA4C, ABCC2, LIFR, OSTM1, CD109, FRRS1, HAGH, TGFB1, MAN2B2, C4B, LAIR1, TMEM62, PIGS, CNNM4, POGLUT2, QPCT, FAM20C, MPO, FKBP7, APOD, XPNPEP2, RHBDF2, ADAM9, AZU1, NOTCH1, DBH, HBD, PRCP, FGG, NPC1, IDI1, RCN3, RCN1, ATP6AP1, SERPINA1, LTBP3, SLCO1B1, GLA, AKR1C2, LASP1, LPA, GNPTG, CD48, PRPF40A, CREG1, LY75, CD55, MAX, CSRP1, CFL1, STT3B, SGCB, ADAMTSL4, DAG1, ADGRF5, FGB, SUSD2, LAMP2, TTYH3, TPX2, FKBP10, KIRREL1, AGRN, CD163L1, EPRS1, RNF130, POSTN, HSPA13, CD7, TSPAN3, TSPAN13, C3, MPZL1, CES1, ELFN1, PLD4, LAMP1, TF, NLGN4X, CTTN, C8A, SORT1, GXYLT1, DSG2, HLA-DQB1, ATP1B3, ITIH4, TPBG, FKBP9, CALD1, APOH, MAN2A1, LGALS1, BSG, MIA3, SEMA4B, LAMC3, SLC28A1, PXDN, APOF, CD58, FSTL1, PLD3, SEMA4D, HGSNAT, SUN2
